Source: Rummagene, which extracts columns of genes from supplementary tables. Genes are given as human symbols even where the study used another organism, and not in the table's order.

Genes (9): ABHD17B CD4 CD8A FCER2 IFITM3 LAT LCK PLSCR3 SNAP23
Column: v1.xml-Table_1-Cell_type

Paper: PMC4000526
